Paper: PMC12015036
Source: Rummagene, which extracts columns of genes from supplementary tables. Genes are given as human symbols even where the study used another organism, and not in the table's order.

Column: thorax-80-5-s001.pdf-2-IL-6
Genes (11): CCL2, CCL3, CCL4, CCL5, CXCL2, CXCL3, GAPDH, IKBKE, IL7, MRC1, STAT3
